Paper: PMC9005345
Source: Rummagene, which extracts columns of genes from supplementary tables. Genes are given as human symbols even where the study used another organism, and not in the table's order.

Column: 41588_2021_1006_MOESM3_ESM.xlsx-Supplementary_Table_5-Unnamed_7
Caption: We performed GWAS of COVID-**1**  Supplementary Tables 1–21
Genes (8): SLC6A20 RAVER1 DPP9 IFNAR2 ABO LZTFL1 OAS3 CCHCR1

Column: 41588_2021_1006_MOESM3_ESM.xlsx-Supplementary_Table_16-Unnamed_3
Caption: We performed GWAS of COVID-**1**  Supplementary Tables 1–21
Genes (15): TMEM65 KANSL1 LZTFL1 OAS1 THBS3 DPP9 SCN1A RAVER1 DNAH5 ABO RPL24 IFNAR2 TAC4 PLEKHA4 FOXP4

Column: 41588_2021_1006_MOESM3_ESM.xlsx-Supplementary_Table_17-Unnamed_4
Caption: We performed GWAS of COVID-**1**  Supplementary Tables 1–21
Genes (5): C6orf15 TCF19 IFNAR2 PSORS1C1 CCHCR1

Column: 41588_2021_1006_MOESM3_ESM.xlsx-Supplementary_Table_18-Unnamed_6
Caption: We performed GWAS of COVID-**1**  Supplementary Tables 1–21
Genes (8): SLC6A20 LST1 IL10RB TCF19 IFNAR2 SENP7 NXPE3 HLA-C
